Paper: PMC11367338
Source: Rummagene, which extracts columns of genes from supplementary tables. Genes are given as human symbols even where the study used another organism, and not in the table's order.

Column: jitc-12-8-s001.pdf-3-CTSW
Genes (20): CXCL11, NLRC5, ADGRE5, SSX1, IL7R, CXCL13, CD3E, PIK3CD, GZMK, JAML, GBP1, ITGB2, SELL, LCP1, CD2, CD8A, SH2D1A, CD37, IL2RG, PTPRC

Column: jitc-12-8-s001.pdf-3-CACNG4
Genes (23): CACNB3, AKAP1, BCAT1, TCF7L1, FGFR3, ITPK1, MAP3K8, MAPK9, FOSL1, CXCL8, ETV1, PBX1, MFGE8, PLOD2, FGFR1, SLC39A6, RUNX1, SOCS3, DUSP6, CXADR, CD276, FOS, IRAK1

Column: jitc-12-8-s001.pdf-7-Top_50_Up-Regulated_Genes_PD-L1_Positive_CD45
Genes (34): GZMA, CCRL2, TTR, HLA-E, NKG7, HLA-DPA1, CCL19, ITGB2, KLRK1, C3, A2M, TUBB, B2M, SGK1, AMBP, HLA-DQA1, CTSS, ADH4, CCL5, SMC1B, HLA-DMA, SERPINA1, GPX1, IGFBP3, CD81, CXCR6, PTPRC, CD63, ITGAX, APOC2, CD244, LCP1, APOB, CXCL9

Column: jitc-12-8-s001.pdf-8-Top_50_Down-Regulated_Genes_PD-L1_Positive_CD45
Genes (38): CT45A1, DKK1, LTF, PHGDH, C4B, CCL13, CD79A, DSC3, PPP3R2, FGF6, CDH3, KRT5, ISG15, SRD5A2, CACNG4, PTCRA, IFI6, CASP12, REN, EFNA5, HERC6, MME, OLR1, FST, RIN1, EYA1, OAS2, IL1RAP, PLA2G2A, RSAD2, EIF2AK2, OAS3, DSP, MX1, IFIT3, MYCT1, RAD51, NOG

Column: jitc-12-8-s001.pdf-9-APOA1
Genes (11): HLA-F, CD44, GIMAP4, PIK3CD, IL10RA, CXCL12, ITGAL, CD84, ZAP70, PFKFB3, NLRC5

Column: jitc-12-8-s001.pdf-9-TNN
Genes (11): CREB3L3, OASL, EDN1, NFIL3, PDK1, RET, PRDM1, HNF1A, OAS1, BLK, SYCP1

Column: jitc-12-8-s001.pdf-11-GZMA
Genes (23): EGR2, NKG7, RORA, FGFR4, GNLY, CD3D, KLRG1, EOMES, SFRP1, FGFR2, GZMK, IL11RA, ZAP70, IFIT3, IDO1, CD38, GPT, PRF1, LTF, HERC6, SELL, IL2RG, GIMAP4

Column: jitc-12-8-s001.pdf-11-ITGA5
Genes (23): KRT7, RHOB, CST2, VEGFA, ITGAV, ITGB1, FPR3, TPM4, HSPB1, PDGFRB, S100A9, ANLN, UBE2C, H3C10, LAIR1, C5AR1, NOTCH3, IFITM2, MMP3, PLAU, ACTB, VCAN, JUNB

Column: jitc-12-8-s001.pdf-13-THY1
Genes (37): ACTA2, PLAUR, OLFML2B, FAP, FLNA, ANXA1, CTNNB1, ITGA5, PDGFRB, COMP, COL11A1, COLEC12, CD44, ALDOA, DAB2, RUNX1, GAS1, FZD1, IER3, KRT7, NOTCH3, CD9, IFNGR2, PFKFB3, CD55, LRP1, ITGAV, INHBA, CAPN2, CSF1R, TPM1, SBNO2, THBS1, SERPINH1, FGFR1, PLAU, CD99

Column: jitc-12-8-s001.pdf-14-ADH6
Genes (37): CREB3L3, PHGDH, F12, C5, HHEX, PCK2, FSTL3, OAS2, HSD11B1, C8A, HERC6, LEPR, PARP9, RORC, TDO2, CCL13, PSMB8, CXCL11, LTF, PSAT1, GBP1, APOL6, ASL, GBP4, MGMT, CCL21, OAS1, IFIT2, ST6GAL1, RSAD2, C6, CFI, SRD5A2, IDO1, IFIH1, IFI35, CYP8B1

Column: jitc-12-8-s001.pdf-15-Up-regulated_genes_CD68_Region
Genes (18): ATG7, TMEM140, GZMA, UBA7, NR3C1, REL, IL2RB, CD38, SGK1, CLU, FZD7, G6PD, ITGAL, KLRK1, PIK3CD, NKG7, CD59, CFD

Column: jitc-12-8-s001.pdf-16-Down-regulated_genes_CD68_Region
Genes (18): TNFAIP6, SLC11A1, EIF4EBP1, FLNB, PLAU, NRP1, HIF1A, MCAM, PLAUR, ITGA5, MERTK, COL11A1, PLAT, BCAT1, THBD, CKLF, MAPKAPK2, KMT2C
